Paper: PMC9719921
Source: Rummagene, which extracts columns of genes from supplementary tables. Genes are given as human symbols even where the study used another organism, and not in the table's order.

Column: fvets-09-1053701.pdf-1-Unnamed_1
Genes (7): ST6GALNAC2, CORO6, HSPB9, MT3, CRABP1, BAG3, FNDC1

Column: Table_1.XLSX-Sheet1-Unnamed_5
Caption: be upregulated, whereas 272 genes were significantly downregulated at the transcriptional level (Figure 3A, **Supplementary Table 1**)  Click here for additional data file
Genes (356): AFAP1L2, MPP2, NRTN, DYNC2H1, SLC6A4, PLEKHG5, SERPINB2, CSPG5, EMID1, ZPBP2, CAP2, SLC16A12, SLC5A1, FUT7, SIDT1, SLC6A11, SQSTM1, KANK4, ABCC8, STUM, ITM2C, GADL1, KIAA1755, FABP4, CORO6, DDX21, CRTAC1, ESX1, DGKI, C1QL3, CYP2D6, F5, MME, MX1, BCO1, PEAR1, PRSS23, TGFB2, BIRC7, SNCB, CRYBA2, SV2B, ANXA8L1, TTN, THBS1, TAC3, ZNF804A, DYNLT5, ARHGAP45, DPP10, HSPB1, MAMDC4, PDE12, DAB2, COL19A1, TESC, DNAAF9, KRT40, PCDH19, HTATIP2, KCNK10, CCDC125, HSPA8, MST1, HAS2, NOX3, PMP22, KRT10, RGS5, CALHM6, PROK1, AOC1, TJP3, SAMD11, STAP2, HSPB9, PARM1, RXFP3, GPR179, AHNAK2, HSP90AA1, TMEM74B, PRELID3A, DIRAS1, PHEX, IL1R2, STMN3, CRB2, PCSK4, NPY, MECOM, COL16A1, CYP7B1, TSPAN8, TM6SF2, ROBO3, SLC2A12, RAB2B, GREM2, ST6GALNAC6, PLAAT1, GLI1, MAP3K8, TMEM61, ANXA1, ZNFX1, C2CD4A, SOX9, CD7, GGACT, EFEMP1, PLCB1, PABPN1L, MMP1, FGD4, ATP2C2, CCR7, IGSF9B, VEGFC, RNF152, DTX1, LRP8, PTGDS, CAPS2, PIPOX, SLA, ACACB, RAB42, GNB3, GALNT5, PHGDH, MAPK12, ITIH5, PROK2, PTPRR, ENO2, KCNH6, CLCN2, PRIMA1, SLC6A1, KLHDC8A, ISLR, SLC6A12, SNORC, SLC18A3, BSPRY, SLC2A2, F7, TMEFF1, E2F7, ENPP3, PPP4R4, EPSTI1, ID2, DNAJB1, GDA, TLDC2, ACKR5, VSIG8, CCDC60, ST6GALNAC2, IFIT5, GRIP2, ACSM4, CRABP1, ETV3L, RORB, SLC30A3, RFLNA, ELN, LIPI, PGF, RASL12, PPP1R3G, WDR31, NPM3, AS3MT, HTRA1, RGS20, SLC4A1, DACT1, RCSD1, PRKG1, FAM237A, GNAT1, THEM4, CMPK2, G0S2, RSAD2, C1QTNF9B, PRPH2, BMF, AQP10, TMEM35B, LRRC15, THSD1, LIMCH1, TBXT, SPARC, CISD3, UNC5A, KCNH2, ID4, ARG2, CBLN1, TNN, CCDC137, HMOX1, RSPH3, SLC12A5, SEZ6L, OLFML2B, SLC18A2, GPNMB, SPRY4, APOF, BEST4, HEY2, PKP2, SLC26A9, ISM1, MEF2B, CACNG1, STAR, COL1A1, RBP1, APCDD1, SHISAL1, QTGAL, ALLC, MT3, CFAP99, ADRA2C, GFRA2, FNDC1, NEURL2, CCDC85A, OTOP1, ETV4, ASPDH, AKAP19, SLC26A3, UNC79, HSPH1, GGT7, MAPK13, FHL3, FABP3, OSBPL5, FDX2, DNAH10, C8B, SP9, SLC11A1, HSPB8, FES, KCNC4, PLK3, COL9A3, BTBD18, PCDH18, SVOP, GALNT9, RGS17, ZFAND2A, ASPHD1, NEUROD6, LRRC20, CGREF1, LMO3, ESAM, MYO1A, KBTBD13, PCDH10, B3GNT7, AREG, SH2D2A, TTC24, DMRTB1, PNLDC1, KLF5, S1PR4, ENPEP, VIPR2, APC2, BAG3, HSPA2, CHST7, KLF7, DOK5, CD164L2, KLF4, PCSK9, SS18L1, IL20RA, BHLHE40, ADAMTS7, NKPD1, CRISPLD2, RAB39A, KRT6A, PRR15L, CPXM1, ARSJ, GLRX, AQP11, SLC4A10, RRH, MOV10, IQCH, HCN4, SLC24A4, MAOB, GYS2, PROB1, ORM1, IL22RA1, CREB5, IFI6, METRN, ID1, PPM1J, HAP1, ST6GALNAC1, AQP9, C4A, CHL1, OSMR, KLHL40, CA14, EMCN, CFAP65, ARX, DNAJA4, KAT2A, CCK, STK10, PHLDA2, LMX1A, ACKR1, LHFPL1, IKZF3, RUSC2, FGF13, SYTL5, SLC26A4, ADAMTSL5, EXOC3L4, KIF26A, RGS16, KCNRG, ZBBX, TARP, LOX, A2M, GJB6
